Paper: PMC8327780 (part 3 of 3)
Gene lists read by software from the paper's tables and supplementary files (Rummagene). Names were converted to human gene symbols, whatever the organism studied; row order is not kept.

Column: Table_3.xlsx-Sheet1-Unnamed_3
Caption: most downregulated miRNAs targeted 3,029 genes after PGRMC1 was silenced ( Figure 1J and **Supplementary Tables 3**)  Click here for additional data file
Genes (1558): A1CF AACS AAK1 AASDHPPT ABCA12 ABCB7 ABCF1 ABHD15 ABHD17B ABL1 ACAP2 ACBD3 ACKR3 ACSL4 ACTA1 ADAMTS5 ADCY9 ADCYAP1 ADD2 ADM ADRA2B ADRB1 ADRM1 AFF2 AFF4 AGO3 AGPAT5 AGTRAP AIMP1 AK2 AKAP1 AKAP5 AKAP6 AKR1D1 AKT3 ALCAM ALDH16A1 ALG10B ALG14 ALOX5AP ALPK3 AMBRA1 AMER1 ANKRD13A ANKRD36 ANKRD49 ANKS1A ANO8 ANXA5 ANXA6 AP2M1 APBB2 API5 APOBEC3F APOL6 APP AR ARF6 ARGFX ARHGAP31 ARHGDIA ARHGEF2 ARHGEF37 ARHGEF5 ARHGEF7 ARID1A ARID3A ARID4B ARK2N ARL4C ARL5A ARL5C ARL6IP1 ARPP19 ARSA ART4 AS3MT ASAP1 ASB16 ASTN2 ATAD2 ATG12 ATG5 ATM ATOH8 ATP11A ATP1B3 ATP1B4 ATP2B3 ATP5F1C ATP5MC1 ATP5MC3 ATP5PB ATP6V0E1 ATP8A2 ATXN1 ATXN1L ATXN3 ATXN3L ATXN7L1 ATXN7L3 AVPR1A AZIN1 BACC1 BACE1 BACE2 BACH2 BAK1 BAMBI BARHL1 BASP1 BAZ2A BBC3 BCAR1 BCL11B BCL2L1 BCL2L11 BCL2L2 BCL2L2-PABPN1 BKGD BLMH BLTP3A BLVRA BMP2K BNC2 BORCS7 BPNT1 BRMS1 BRPF1 BRS3 BRWD1 BRWD3 BSCL2 BTBD19 BTD BTG2 BUD23 BZW1 C18orf21 C19orf47 C1D C1RL C1orf21 C1orf226 C1orf50 C21orf58 C2CD4B C4orf36 C5orf15 C8A CA8 CABP4 CACNA1A CACNA1B CACNG8 CALHM5 CALN1 CAMK2N1 CAMTA2 CAPN1 CAPRIN1 CAPZB CARD8 CASKIN1 CAV1 CBARP CBL CBLB CBS CBX5 CBX6 CBX8 CCDC117 CCDC127 CCDC170 CCDC6 CCDC71L CCDC85C CCDC88A CCL11 CCNB1IP1 CCNG1 CCNT1 CCPG1 CCS CCSER2 CCT5 CD164 CD226 CD300LG CD4 CD55 CDC25A CDC25B CDC42SE1 CDC50B CDC6 CDK17 CDK2 CDK4 CDK6 CDKL2 CDKN1A CDKN1B CDKN1C CELF1 CELSR2 CEMIP2 CENPM CEP128 CEP97 CERS4 CERT1 CFTR CGAS CHAC1 CHCHD5 CHERP CHML CISD2 CKAP2L CKB CLCN3 CLDN4 CLIC5 CLMP CLPB CLPX CLSPN CMPK1 CMTM6 CNKSR3 CNNM3 CNOT6 COBLL1 COL13A1 COL1A1 COL1A2 COLEC10 COMMD6 COPB2 COQ7 CORO2A COX10 COX18 CPE CPEB4 CPNE2 CPS1 CPT1A CRADD CREBL2 CREBRF CREBZF CRIPT CRK CRKL CRMP1 CRPPA CRTC3 CSGALNACT1 CSNK1G2 CSRP3 CSTF1 CTDSP1 CTIF CTSA CUL2 CXCL10 CYB5R4 CYBRD1 CYP1A1 CYP1A2 CYP2B6 CYP2W1 CYP51A1 CYYR1 DCAF7 DCC DCTN4 DCTN6 DCUN1D1 DDA1 DDAH1 DDB2 DDR2 DENND5B DENND6A DERL2 DFFA DGKE DHTKD1 DHX33 DIAPH2 DIPK1A DIS3L DMAC2L DNAAF11 DNAH17 DNAJA1 DNAJB2 DNAJB4 DNAJC10 DNAJC21 DNAJC28 DNASE2 DNM2 DPP8 DPY19L4 DPYSL2 DSC1 DSC3 DSTYK DTWD2 DUSP10 DUSP18 DUSP3 DVL3 DYM DYRK1A DYRK2 DYRK3 DZIP1L E2F3 EBNA1BP2 EDA2R EDN1 EEA1 EEF1A1 EFCAB11 EFEMP2 EFHD2 EGLN1 EGLN3 EHD3 EHD4 EIF1 EIF1AD EIF1AX EIF2B2 EIF2B5 EIF4A1 EIF4G1 EIF5 EIF5A2 ELAVL1 ELAVL2 ELF3 ELFN1 ELK4 ELMOD2 ELOVL2 ELP2 EMC8 EMX1 EN2 ENDOD1 ENO4 ENPP1 ENPP2 ENPP5 ENTREP3 EOGT EPB41L1 ERC1 ERCC6L ERGIC1 ERI1 ERO1A ERRFI1 ERVMER34-1 ESYT2 ETF1 ETV7 EVI5L EXOC5 EXOG EXTL3 EZH2 F11R F2R F2RL3 FAAP24 FAHD1 FAIM2 FAM110C FAM13B FAM13C FAM167B FAM217B FAM221B FAM53C FANCC FASTK FAT2 FAT3 FBXL20 FBXL3 FBXO31 FDX1 FEM1A FEM1B FEM1C FFAR1 FFAR2 FGF5 FHIP2A FHIP2B FIBCD1 FIGN FITM2 FKBP1A FKBP8 FLG2 FLOT2 FLYWCH2 FN3K FNBP1 FNDC3B FOLR1 FOS FOSL1 FOXC1 FOXF2 FOXJ2 FOXK1 FOXK2 FOXN2 FOXN3 FRK FRMD6 FSCN1 FUT4 FXR1 FYTTD1 FZD1 FZD2 FZD6 FZD7 G3BP1 GABPB1 GABRA5 GALNT6 GALNT7 GAPDH GATA2 GATA6 GATAD1 GATAD2A GATAD2B GBP6 GCC1 GCM2 GDE1 GFRA1 GFRAL GGA2 GGA3 GID4 GINM1 GJA1 GJB7 GJD2 GLCCI1 GLI4 GLO1 GMDS GMEB1 GNAI2 GNB1 GNE GNG12 GOT2 GP2 GPATCH11 GPATCH3 GPATCH8 GPC4 GPC5 GPC6 GPR107 GPR155 GPR156 GPR173 GPR45 GPR55 GPRASP3 GPRC5A GPSM2 GPX2 GRAMD1B GRB2 GRID1 GRIK2 GRIK3 GRK2 GRK3 GRPR GRSF1 GSR GSTO2 GTF3C6 GUCA1B GXYLT2 H1-0 H2AZ2 H2BC12 H4C3 HAND2 HAP1 HAS2 HAUS5 HBP1 HDAC4 HDAC5 HDAC6 HDGF HEATR5A HECW2 HES2 HES6 HES7 HEXIM1 HIC2 HIF1AN HINFP HINT1 HIP1 HIRA HLA-A HLF HMBOX1 HMGA2 HMGB1 HMGB3 HMGCS1 HNRNPA1 HNRNPA1L2 HNRNPA2B1 HNRNPC HNRNPU HOOK3 HOXA10 HOXA13 HOXA9 HOXB2 HOXB5 HOXC13 HOXD3 HPR HS2ST1 HS3ST1 HSD17B12 HSP90AB1 HSPA4L HSPB6 HSPE1-MOB4 IBA57 ICAM1 ID4 IDH3A IFITM3 IFNAR1 IFNLR1 IFRD1 IFT54 IGDCC3 IGF1R IGF2BP3 IGFBP5 IGSF8 IHH IHO1 IKBKG IKZF3 IL17REL IL21R IL2RA IL38 IL6R ILDR1 ILRUN IMP4 IMPDH2 IMPG1 INAVA ING4 INHBA INMT INSIG1 INSYN1 IP6K1 IPO9 IRAG1 IRF2BP2 ITGA5 ITGB1 ITGB3 ITPKC IVNS1ABP IYD JAML JARID2 JMY JPH2 JPT2 KANK2 KANSL1L KANSL3 KBTBD3 KCNA7 KCND1 KCNJ10 KCNJ11 KCNJ12 KCNK6 KCNMB4 KCNQ5 KDELR1 KDM2A KDM6B KDR KIAA0040 KIAA0408 KIAA1143 KIAA1549 KIAA1614 KIF18B KIF1C KLC2 KLF16 KLF7 KLHDC10 KLHL15 KLHL25 KLHL27 KLHL5 KMT2D KPNA2 KREMEN1 KRT80 KRTAP19-1 LAMC1 LANCL3 LARP4B LARS1 LAYN LCE1A LCOR LCTL LDHA LDHD LDLRAD4 LDOC1 LGALS3BP LGSN LHFPL5 LHPP LILRA2 LIMA1 LIMCH1 LIPA LITAF LMNB2 LMOD3 LNPEP LPP LRCH3 LRRC2 LRRC20 LRRC57 LRRC58 LRRTM2 LRTM1 LRTOMT LRWD1 LSM14A LTAP1 LTBP2 LUC7L3 LUZP1 LYPLA1 LYRM4 LZIC MACC1 MACF1 MACROD2 MAFF MAFK MAGT1 MALL MAP3K1 MAP3K5 MAP3K8 MAP3K9 MAP4K2 MAPK1 MAPK14 MAPK3 MAPKAPK2 MAPKAPK5 MARK2 MAST3 MAT2A MAVS MAZ MBD2 MBD4 MBD5 MBD6 MBNL1 MCAM MCM8 MCRIP1 MCRIP2 MDM2 MDM4 MED23 MED28 MED29 MEF2D MEPCE METTL21A METTL27 METTL6 MFSD6 MGRN1 MICAL2 MICOS10 MID1 MIDEAS MIGA2 MINDY1 MIOX MITF MKI67 MKKS MKLN1 MLLT1 MLLT6 MLXIP MMP2 MOAP1 MOB1B MOB4 MOGAT3 MON1B MON2 MORF4L2 MPI MPP2 MPPED1 MRI1 MRM3 MRNIP MRPL37 MRPL53 MRPL57 MRPS16 MRS2 MSANTD3 MSH6 MSL2 MT1A MTA1 MTAP MTCL3 MTF2 MTHFD1 MTMR12 MTMR3 MTO1 MTPAP MTX3 MUC17 MUC3A MVK MYBPC1 MYCBP MYCL MYH11 MYH15 MYLK3 MYO1C MYO1H MYOCD MYPN MYRF NAA30 NAA40 NAA50 NACA NACC1 NAGK NANOG NAP1L1 NAV1 NAV2 NAXD NCALD NCBP2 NCBP3 NCOA3 NCS1 NDEL1 NDNF NDRG1 NDUFAF3 NDUFB5 NDUFC2-KCTD14 NDUFV3 NECAB1 NEK8 NETO2 NEURL1B NEUROD2 NFAM1 NFAT5 NFIC NFIX NFKBIB NFX1 NFYA NHERF1 NINJ1 NKIRAS1 NLGN1 NLGN2 NLRC5 NLRP12 NLRP2 NMNAT1 NMNAT2 NOC2L NOMO1 NOTCH3 NPHP3 NPTXR NPVF NR1D2 NR2E1 NR2F6 NR6A1 NRAS NRBF2 NTMT1 NTRK3 NUCB1 NUCKS1 NUCLEOLIN NUDT3 NUDT7 NUMA1 NUP155 NUP50 NUP62 NUP98 NXN NYAP2 ODF2L OLA1 OLAH OPCML OPTN ORAI2 ORMDL2 OTUD4 OTUD5 OTUD7A OXR1 P2RX3 P2RX6 P2RY11 P4HB PABPC1 PABPC1L2A PABPC1L2B PABPN1 PAFAH1B2 PAIP2B PALLD PALM2AKAP2 PARD3 PARD6B PARP1 PARVB PAWR PAX9 PBX1 PCDHA6 PCNP PCNT PCSK2 PCSK9 PDCD11 PDE3A PDE4D PDE6D PDE7A PDGFRA PDIA6 PDIK1L PDLIM3 PDLIM5 PDPR PDXK PEA15 PEDS1 PEDS1-UBE2V1 PEG10 PET117 PEX10 PEX26 PFKFB3 PFN1 PGAM1 PGAM4 PGM2L1 PGRMC2 PHAX PHF12 PHF13 PHF20 PHF3 PHF7 PHLPP2 PIAS4 PICALM PIGP PIGS PINX1 PIP4K2A PIP4K2C PIP4P1 PIP4P2 PIWIL1 PKHD1 PKM PLAAT3 PLAC8 PLAG1 PLAGL2 PLCD1 PLCG1 PLCXD3 PLD3 PLEKHF2 PLEKHG2 PLEKHS1 PLIN3 PLK1 PLP1 PLSCR1 PLXDC2 PLXNA3 PMAIP1 PNMA8A PNO1 PNRC1 PNRC2 POF1B POFUT3 POFUT4 POGLUT3 POLA2 POLD3 POLDIP2 POLH POLL POLR1D POLR1F POLR2A POLR3A POLR3F POTEG POTEM POU2F1 PPA1 PPDPF PPIA PPIL4 PPP1R15B PPP1R3B PPP1R3E PPP2CA PPP2R1A PPP2R5D PPP2R5E PPP4R2 PPP4R3A PRDM11 PRELP PRIM1 PRKAA1 PRKAR2A PRKCA PRKDC PRKN PRMT2 PRMT6 PRNP PROSER2 PROSER3 PROX1 PRPF38A PRPF6 PRR13 PRR14L PRR23A PRRC1 PRRC2B PRRC2C PRRT2 PRRX1 PSD3 PSMA7 PSMB9 PSPH PTAFR PTBP1 PTCD3 PTEN PTGDR2 PTGIS PTGR3 PTMA PTP4A1 PTPA PTPN1 PTPN14 PTPN2 PTPRC PTPRD PURB PXK PYCARD QNG1 QSER1 QSOX1 QSOX2 QTMAN RAB13 RAB1A RAB25 RAB2A RAB37 RAB3IP RAC1 RAD18 RAD50 RAD51B RAD51D RALBP1 RANBP2 RANGAP1 RASSF9 RAVER2 RB1 RB1CC1 RBBP4 RBM22 RBM23 RBM48 RBM4B RBM5 RBM8A RBMS3 RCOR1 RDH10 REPS1 REPS2 REXO1 RGR RGS2 RGS9BP RHBDF2 RHOA RHOBTB3 RIMKLA RIMOC1 RIMS3 RMND5A RNF11 RNF111 RNF141 RNF152 RNF157 RNF168 RNF170 RNF19B RNF20 RNF24 RNF40 RNF6 RO60 RPF2 RPH3A RPL10 RPL10A RPL13A RPL15 RPL18A RPL27A RPL28 RPL35A RPL36A RPP25 RPP25L RPS16 RPS6KA4 RPS6KA5 RRAGD RREB1 RRP15 RRP36 RSBN1 RSBN1L RSPO1 RSRC1 RTF1 RTN3 RUFY2 RUNX1 RUNX1T1 RUNX2 RUSF1 RYK S100A16 SACK1F SACK1H SAMD10 SAMD4A SAMD8 SAR1A SBK1 SBNO1 SCAF4 SCD5 SCIN SCML2 SCOC SDC2 SDC3 SDC4 SDHAF2 SDHD SEC14L4 SEC16A SEC63 SELE SELENON SEMA3E SERP1 SERPINE1 SERTAD4 SESN2 SESN3 SETD1B SETD3 SEZ6L SF1 SF3A1 SF3B3 SFMBT2 SGIP1 SGSM1 SH3GL1 SH3PXD2A SH3RF1 SH3TC2 SHISA6 SHMT1 SHOX2 SHROOM1 SIGLEC10 SIGLEC6 SIGLEC9 SIVA1 SKI SLC13A4 SLC16A1 SLC1A4 SLC1A5 SLC1A7 SLC22A6 SLC23A1 SLC25A12 SLC25A36 SLC26A2 SLC26A9 SLC29A2 SLC30A9 SLC35A1 SLC35B2 SLC35E2B SLC35H1 SLC38A4 SLC39A1 SLC39A10 SLC39A9 SLC43A1 SLC43A2 SLC4A1 SLC4A2 SLC5A6 SLC6A17 SLC6A4 SLC7A1 SLC7A14 SLC8A1 SLC8A3 SLCO3A1 SLFN12 SLIT1 SLITRK5 SLX4 SMAD1 SMAD2 SMAD5 SMAD6 SMAGP SMARCD1 SMARCE1 SMG1 SMIM17 SMKR1 SMYD1 SNAI2 SNAP29 SNAPC3 SNAPC4 SNAPIN SNRPD1 SNX22 SOCS7 SOD2 SON SOX4 SOX5 SOX9 SPA17 SPARC SPATA6 SPCS3 SPI1 SPIC SPIN4 SPNS1 SPON2 SPOPL SPPL2A SPPL3 SPRED1 SPTLC3 SRARP SRCAP SRCIN1 SRF SRSF10 SRSF2 SSBP4 SSH3 SSX2 SSX2B ST3GAL1 STARD13 STAT2 STC2 STIM1 STK38 STK4 STMN1 STRIP2 STX16 STX4 STX6 SUGT1 SUPT16H SURF6 SUSD1 SYK SYNCRIP SYNGR1 SYNM SYNPO SYT11 SYT7 SZRD1 TACR3 TAF1D TAOK1 TAPBP TARDBP TAS2R4 TAS2R5 TBL1XR1 TBL3 TBX18 TCEANC2 TCF20 TCF7L2 TEAD1 TENM3 TENT4A TEP1 TERB2 TESK2 TEX261 TFAM TFAP2B TFDP1 TFDP2 TFIP11 TFRC TGFB1 TGFBI TGFBR3 TGFBR3L THAP1 THAP6 THBS1 THEM6 THYN1 TIGD5 TIMM22 TIMM29 TIMM50 TIMM8A TIMMDC1 TIMP1 TIMP3 TK1 TLCD2 TLE3 TLR2 TM2D2 TM4SF1 TMA16 TMBIM4 TMC7 TMED10 TMEM101 TMEM107 TMEM126B TMEM127 TMEM132B TMEM161B TMEM184A TMEM184B TMEM33 TMEM50A TMEM59 TMEM68 TMEM70 TMEM86A TMPPE TMSB10 TMTC1 TNFAIP1 TNFAIP8 TNFRSF10B TNPO2 TNR TNRC6B TNRC6C TNS3 TOMM40 TOR1AIP1 TOR1B TOR2A TPD52 TRABD TRABD2A TRAF1 TRAM1 TRAPPC2 TRAT1 TRIM10 TRIM67 TRIM68 TRIM71 TRIP13 TRIR TRMT10C TRMT6 TRMT9B TSC1 TSC22D1 TSHZ2 TSKU TSLIG3A TUBA1B TUBB2A TUBB4B TUT4 TVP23C TXK TXLNA TXLNB TXLNG TXNDC16 TXNIP TXNL1 TXNRD1 TXNRD2 UBA1 UBE2A UBE2G1 UBE2G2 UBE2H UBE2K UBE2N UBE2V1 UBE2V2 UBL3 UBN2 UBR7 UBXN2B UCP2 UFM1 UGDH UNC119B UNC13A UNC5B UNK UQCC6 UQCRB URM1 UROS USB1 USP22 USP36 UTP6 VAMP3 VAV2 VCPIP1 VEGFA VGLL4 VHL VIL1 VIM VKORC1L1 VSIG2 VWA1 WAC WASF2 WDFY1 WDPCP WDR17 WDR59 WDTC1 WEE1 WFIKKN2 WIZ WNT10A WNT10B WNT4 WNT7B WSCD2 WWTR1 XIAP XPC XPO1 XPOT XRCC3 YAP1 YARS1 YIPF4 YOD1 YTHDF1 YWHAE YWHAZ YY2 ZBTB18 ZBTB21 ZBTB34 ZBTB44 ZBTB45 ZBTB8B ZC2HC1C ZCCHC2 ZDHHC24 ZDHHC6 ZFAND4 ZFHX2 ZFP14 ZFP30 ZFP36 ZFP91 ZFX ZMAT5 ZMYM1 ZNF101 ZNF107 ZNF12 ZNF154 ZNF185 ZNF195 ZNF208 ZNF212 ZNF221 ZNF234 ZNF256 ZNF257 ZNF268 ZNF275 ZNF276 ZNF286A ZNF324B ZNF33A ZNF345 ZNF350 ZNF384 ZNF423 ZNF442 ZNF444 ZNF446 ZNF451 ZNF460 ZNF470 ZNF486 ZNF500 ZNF543 ZNF556 ZNF557 ZNF561 ZNF573 ZNF606 ZNF662 ZNF677 ZNF70 ZNF703 ZNF704 ZNF708 ZNF710 ZNF711 ZNF713 ZNF724 ZNF747 ZNF749 ZNF783 ZNF793 ZNF799 ZNF813 ZNF829 ZNF844 ZNF85 ZNF850 ZNF878 ZNRD2 ZPBP ZSCAN16 ZSCAN22 ZSWIM1 ZSWIM7 ZSWIM9 ZYG11A ZYG11B

Column: Table_9.xlsx-Sheet1-Unnamed_3
Caption: hsa-miR-3138, hsa-miR-3150b-3p, hsa-miR-101-5p, hsa-miR-483-5p, hsa-miR-1267, hsa-miR-221-5p, hsa-miR-3201, hsa-miR-1273d and hsa-miR-642b-3p ( Figure 3A and **Supplementary Table 9**)  Click here for additional data file
Genes (936): AASDHPPT ABCA12 ABCF1 ABHD15 ABHD17B ABL1 ACAP2 ACBD3 ACKR3 ADCY9 ADCYAP1 ADD2 ADRB1 AFF2 AFF4 AGPAT5 AGTRAP AIMP1 AKAP5 AKAP6 ALCAM ALG10B ALG14 ALOX5AP AMER1 ANKRD36 ANKRD49 ANO8 ANXA6 AP2M1 APBB2 API5 APOBEC3F ARGFX ARHGAP31 ARHGDIA ARHGEF2 ARHGEF5 ARID1A ARK2N ARL4C ARL6IP1 ARPP19 ART4 AS3MT ASAP1 ASB16 ASTN2 ATM ATP11A ATP1B3 ATP5MC1 ATP5MC3 ATP5PB ATP6V0E1 ATXN1L ATXN3 ATXN7L1 ATXN7L3 AVPR1A BACC1 BACE1 BACE2 BACH2 BAK1 BAMBI BARHL1 BASP1 BAZ2A BBC3 BCL11B BCL2L1 BCL2L2 BCL2L2-PABPN1 BKGD BLMH BLVRA BMP2K BORCS7 BRMS1 BRS3 BRWD1 BSCL2 BTBD19 BTD BTG2 BZW1 C18orf21 C19orf47 C1RL C1orf226 C1orf50 C21orf58 C2CD4B C5orf15 CA8 CABP4 CACNA1B CACNG8 CAMK2N1 CAMTA2 CAPZB CARD8 CASKIN1 CAV1 CBL CBLB CBS CBX5 CCDC117 CCDC170 CCDC71L CCDC88A CCL11 CCNB1IP1 CCNT1 CCPG1 CCS CD226 CD300LG CD4 CDC25A CDC25B CDC42SE1 CDC50B CDK17 CDK2 CDK4 CDK6 CDKL2 CDKN1A CDKN1B CDKN1C CELF1 CELSR2 CEMIP2 CENPM CEP128 CEP97 CERS4 CERT1 CGAS CHAC1 CHCHD5 CISD2 CKAP2L CKB CLCN3 CLIC5 CLPB CLPX CLSPN CMPK1 CMTM6 CNKSR3 COL13A1 COL1A1 COLEC10 COPB2 COQ7 COX18 CPE CPEB4 CPNE2 CRADD CREBL2 CREBZF CRIPT CRK CRMP1 CRPPA CRTC3 CTIF CTSA CUL2 CYB5R4 CYP1A2 CYP2W1 CYYR1 DCTN6 DENND6A DFFA DGKE DIPK1A DMAC2L DNAAF11 DNAH17 DNAJC10 DNAJC21 DNASE2 DNM2 DPP8 DPY19L4 DSC3 DTWD2 DUSP10 DUSP18 DUSP3 DYRK3 DZIP1L EDA2R EEF1A1 EFCAB11 EFEMP2 EFHD2 EGLN1 EHD4 EIF1 EIF1AX EIF4G1 EIF5A2 ELAVL2 ELF3 ELFN1 ELMOD2 ELP2 EMC8 EMX1 EN2 ENO4 ENPP1 EOGT EPB41L1 ERC1 ERCC6L ERGIC1 ERI1 ERO1A ERVMER34-1 ESYT2 ETV7 EXOC5 EXOG EXTL3 EZH2 F2RL3 FAHD1 FAM110C FAM217B FAM221B FAM53C FANCC FASTK FBXL3 FBXO31 FDX1 FEM1A FHIP2B FIBCD1 FKBP1A FKBP8 FLOT2 FLYWCH2 FN3K FNBP1 FOLR1 FOS FOSL1 FOXC1 FOXJ2 FOXN2 FOXN3 FZD2 FZD6 FZD7 G3BP1 GALNT6 GATA2 GATA6 GATAD1 GATAD2B GBP6 GCM2 GDE1 GFRA1 GFRAL GID4 GINM1 GJB7 GJD2 GLI4 GMEB1 GNAI2 GNB1 GNE GP2 GPC6 GPR107 GPR155 GPR156 GPRASP3 GPRC5A GRB2 GRIK2 GRIK3 GRK2 GRK3 GRSF1 GSR GTF3C6 GUCA1B GXYLT2 H4C3 HAND2 HAP1 HAS2 HAUS5 HEATR5A HECW2 HES6 HES7 HIC2 HIF1AN HINFP HIP1 HMGB1 HMGB3 HMGCS1 HNRNPA1 HNRNPA1L2 HNRNPA2B1 HNRNPU HOXA10 HOXB5 HOXC13 HS2ST1 HS3ST1 HSD17B12 HSPA4L IBA57 IDH3A IFITM3 IFNAR1 IFRD1 IGDCC3 IGF2BP3 IGFBP5 IGSF8 IHH IHO1 IKBKG IKZF3 IL17REL IL21R IL2RA IL38 IL6R ILDR1 ILRUN IMP4 IMPG1 ING4 INSIG1 INSYN1 IPO9 IRAG1 IRF2BP2 ITGB1 ITPKC IVNS1ABP IYD JARID2 JPT2 KANK2 KANSL3 KBTBD3 KCNA7 KCND1 KCNJ10 KCNJ11 KCNJ12 KCNK6 KCNMB4 KDELR1 KDM2A KDM6B KIAA0040 KIAA0408 KIAA1143 KIAA1549 KLF16 KLF7 KLHDC10 KLHL27 KREMEN1 KRT80 KRTAP19-1 LAMC1 LANCL3 LARP4B LARS1 LAYN LCE1A LCOR LDOC1 LGSN LILRA2 LIMA1 LIMCH1 LIPA LITAF LMNB2 LMOD3 LNPEP LPP LRCH3 LRRC2 LRRC20 LRRTM2 LRTM1 LRTOMT LRWD1 LTAP1 LTBP2 LUC7L3 LUZP1 LYPLA1 MACC1 MACF1 MAFK MAGT1 MAP3K5 MAP3K9 MAP4K2 MAPK1 MAPK14 MAPK3 MAPKAPK2 MAST3 MAT2A MAVS MAZ MBD2 MBD4 MBD5 MBD6 MCM8 MCRIP1 MCRIP2 MED28 MED29 MEF2D MEPCE METTL21A METTL27 METTL6 MFSD6 MICAL2 MIDEAS MIGA2 MINDY1 MIOX MKLN1 MLLT1 MLLT6 MLXIP MOGAT3 MPI MPP2 MRI1 MRM3 MRNIP MRPL37 MRPL57 MRPS16 MSANTD3 MTAP MTCL3 MTF2 MTMR12 MTMR3 MTO1 MTPAP MTX3 MUC17 MUC3A MVK MYCBP MYH11 MYH15 MYLK3 MYO1C MYO1H MYPN NAA40 NAA50 NANOG NAV1 NCBP2 NCBP3 NCOA3 NCS1 NDEL1 NDRG1 NDUFAF3 NDUFB5 NDUFV3 NECAB1 NEK8 NFAM1 NFIC NFIX NFKBIB NFX1 NHERF1 NKIRAS1 NLGN2 NLRP12 NLRP2 NMNAT1 NOTCH3 NPHP3 NPTXR NPVF NR2F6 NRAS NTMT1 NTRK3 NUCB1 NUDT3 NUDT7 NUP155 NUP50 NUP62 NXN OLA1 ORAI2 ORMDL2 OTUD5 OTUD7A OXR1 P2RX3 P4HB PABPC1 PABPC1L2A PABPC1L2B PABPN1 PALM2AKAP2 PARD3 PARP1 PARVB PAWR PAX9 PBX1 PCDHA6 PCNP PCSK9 PDE3A PDE4D PDE7A PDGFRA PDIA6 PDIK1L PDLIM5 PDXK PEDS1 PEDS1-UBE2V1 PEG10 PEX10 PEX26 PFKFB3 PGAM1 PGAM4 PGM2L1 PGRMC2 PHF12 PHF20 PIAS4 PIGP PIGS PINX1 PIP4K2A PIP4K2C PIP4P1 PIWIL1 PKHD1 PLAAT3 PLD3 PLEKHG2 PLIN3 PLK1 PLSCR1 PLXDC2 PMAIP1 PNMA8A PNRC1 PNRC2 POFUT3 POGLUT3 POLR3A POLR3F POTEG POTEM POU2F1 PPA1 PPDPF PPP1R15B PPP1R3B PPP2R1A PPP2R5E PPP4R3A PRELP PRIM1 PRKAR2A PRKDC PRKN PRMT6 PRNP PROSER2 PROSER3 PRPF38A PRR13 PRR14L PRR23A PRRC2B PRRC2C PRRT2 PRRX1 PSD3 PSMB9 PSPH PTAFR PTCD3 PTEN PTGIS PTGR3 PTMA PTPN1 PTPN14 PTPN2 PTPRD PURB PXK QNG1 QSER1 QSOX1 QTMAN RAB1A RAB25 RAB2A RAC1 RAD18 RAD50 RALBP1 RANBP2 RASSF9 RAVER2 RBBP4 RBM22 RBM23 RBM48 RBM8A RCOR1 REPS1 REXO1 RGS9BP RHBDF2 RHOA RHOBTB3 RIMKLA RIMOC1 RNF157 RNF168 RNF170 RNF19B RNF20 RNF24 RO60 RPH3A RPL10 RPL13A RPL15 RPL18A RPL27A RPP25 RPP25L RPS6KA5 RRAGD RRP15 RRP36 RSBN1L RSPO1 RUNX2 RUSF1 S100A16 SACK1F SACK1H SAMD10 SAMD4A SAMD8 SAR1A SBK1 SBNO1 SCIN SCOC SDC2 SDC4 SDHAF2 SDHD SEC14L4 SEC16A SERP1 SERPINE1 SETD3 SEZ6L SF1 SF3A1 SF3B3 SGIP1 SGSM1 SH3GL1 SH3PXD2A SH3RF1 SH3TC2 SHOX2 SHROOM1 SIGLEC6 SIGLEC9 SKI SLC16A1 SLC1A4 SLC1A5 SLC1A7 SLC25A12 SLC26A2 SLC26A9 SLC29A2 SLC35B2 SLC35H1 SLC38A4 SLC39A10 SLC39A9 SLC4A1 SLC4A2 SLC5A6 SLC6A17 SLC7A1 SLC8A1 SLC8A3 SLCO3A1 SLITRK5 SLX4 SMAD2 SMAGP SMARCD1 SMIM17 SMYD1 SNAP29 SNAPIN SNRPD1 SNX22 SON SOX4 SOX9 SPATA6 SPON2 SPOPL SPPL2A SPPL3 SPRED1 SPTLC3 SRCAP SRF SRSF10 SSX2 SSX2B ST3GAL1 STAT2 STK38 STK4 STMN1 STX6 SUGT1 SURF6 SUSD1 SYK SYNCRIP SYNGR1 SYT11 SYT7 TAOK1 TAS2R5 TBX18 TCEANC2 TEAD1 TENT4A TEP1 TERB2 TEX261 TFAM TFAP2B TGFBR3L THAP1 THAP6 THYN1 TIGD5 TIMM22 TIMM29 TIMM50 TIMP1 TLE3 TLR2 TM2D2 TMA16 TMBIM4 TMEM101 TMEM126B TMEM132B TMEM161B TMEM184A TMEM184B TMEM33 TMEM50A TMEM68 TMEM70 TMEM86A TMSB10 TNFAIP8 TNFRSF10B TNPO2 TNRC6B TOMM40 TOR2A TRAF1 TRAM1 TRAPPC2 TRAT1 TRIM10 TRIM67 TRIM71 TRIP13 TRIR TRMT10C TRMT6 TRMT9B TSC22D1 TSHZ2 TSKU TUBB2A TUT4 TVP23C TXK TXNIP UBE2A UBE2G2 UBE2K UBE2V1 UBE2V2 UBL3 UBN2 UCP2 UFM1 UGDH UNC119B UNC13A UNC5B UQCC6 URM1 UROS USB1 USP22 USP36 UTP6 VAV2 VEGFA VHL VKORC1L1 VWA1 WDFY1 WDPCP WDTC1 WEE1 WFIKKN2 WIZ WNT7B WSCD2 WWTR1 XPC XPOT XRCC3 YIPF4 YOD1 YTHDF1 YWHAZ YY2 ZBTB18 ZBTB44 ZBTB45 ZBTB8B ZC2HC1C ZCCHC2 ZDHHC24 ZDHHC6 ZFAND4 ZFP30 ZFP91 ZMAT5 ZMYM1 ZNF101 ZNF154 ZNF212 ZNF234 ZNF257 ZNF276 ZNF324B ZNF33A ZNF345 ZNF350 ZNF384 ZNF444 ZNF446 ZNF451 ZNF486 ZNF543 ZNF556 ZNF561 ZNF662 ZNF677 ZNF70 ZNF708 ZNF710 ZNF713 ZNF747 ZNF749 ZNF783 ZNF793 ZNF813 ZNF829 ZNF85 ZNF878 ZNRD2 ZSCAN22 ZSWIM1 ZSWIM7 ZYG11A ZYG11B

Column: fonc-11-710337.nxml--Target_Gene
Caption: 1,015 genes as targets of the 10 most upregulated miRNAs (hsa-miR-617, hsa-miR-3138, hsa-miR-3150b-3p, hsa-miR-101-5p, hsa-miR-**4**)  Downregulated miRNAS and target genes in response to silencing PGRMC1BCL2FOSHRASHSP90AA1IGF1RJUNMETNFKB1PIK3CAWNT1RAP1BROCK2CCND1CASP3CDC42MTORGSK3BKRASSMAD4PDGFRBMAP2K2RAC1TPRCDH1YES1PAK2ABL2BIRC5E2F1FOXO1MYCPTK2TRAF6DAPK2PIAS4EGFRSRCROCK1IRS2APCPIP5K1ANR3C2PAX8TGFBR2CCND2ENAHPFN2BAXRUNX1E2F3IGF1JAK1SMAD2PIK3R1MAP2K1PTENPTGS2RETRXRASOS1TGFBR1HSP90B1VEGFCCCDC6FZD9FADDWNT3AFYNSNAI2SNAI1WASLNECTIN4ARHGAP5ILKPDPK1RELNMAPK14NTRK3PDK1YWHAZRPS6KA5BEX3NCK2GNG12FXYD2HSP90AB1LAMA4STAT5BNCOA4CUL2SUFUCYCSACTBACTN1FERPARD3PPP1R12AIRAK1EIF4EBP1TIAM1ATP1A1NEDD4LCDKN1AXIAPBCL2L1CRKLITGA3MDM2PDGFRARARASTK4WNT7BCTNND1COL5A1ITGB3TLN1YWHABIRAK3MSNMYH9ARPC3ABI2ATP1B4CDK6FGF2RAF1TRAF1FZD6VASPARHGDIA
Genes (130): ABI2 ABL2 ACTB ACTN1 APC ARHGAP5 ARHGDIA ARPC3 ATP1A1 ATP1B4 BAX BCL2 BCL2L1 BEX3 BIRC5 CASP3 CCDC6 CCND1 CCND2 CDC42 CDH1 CDK6 CDKN1A COL5A1 CRKL CTNND1 CUL2 CYCS DAPK2 E2F1 E2F3 EGFR EIF4EBP1 ENAH FADD FER FGF2 FOS FOXO1 FXYD2 FYN FZD6 FZD9 GNG12 GSK3B HRAS HSP90AA1 HSP90AB1 HSP90B1 IGF1 IGF1R ILK IRAK1 IRAK3 IRS2 ITGA3 ITGB3 JAK1 JUN KRAS LAMA4 MAP2K1 MAP2K2 MAPK14 MDM2 MET MSN MTOR MYC MYH9 NCK2 NCOA4 NECTIN4 NEDD4L NFKB1 NR3C2 NTRK3 PAK2 PARD3 PAX8 PDGFRA PDGFRB PDK1 PDPK1 PFN2 PIAS4 PIK3CA PIK3R1 PIP5K1A PPP1R12A PTEN PTGS2 PTK2 RAC1 RAF1 RAP1B RARA RELN RET ROCK1 ROCK2 RPS6KA5 RUNX1 RXRA SMAD2 SMAD4 SNAI1 SNAI2 SOS1 SRC STAT5B STK4 SUFU TGFBR1 TGFBR2 TIAM1 TLN1 TPR TRAF1 TRAF6 VASP VEGFC WASL WNT1 WNT3A WNT7B XIAP YES1 YWHAB YWHAZ

Column: Table_5.xlsx-Sheet1-Unnamed_3
Caption: hsa-miR-646, hsa-miR-1256, hsa-miR-576-3p, hsa-miR-378a-5p and hsa-miR-1224-5p identified 1,479 target genes ( Figure 2A and **Supplementary Table 5**)  Click here for additional data file
Genes (1334): AAK1 AARS2 AASDHPPT ABCF1 ABCG2 ABHD15 ABHD18 ABHD5 ABI2 ABL2 ABRACL ACER3 ACSF2 ACSL4 ACTB ACTC1 ACTN4 ACTR2 ACTR3B ACVRL1 ADAM12 ADAM22 ADAT1 ADCY9 ADD2 ADNP2 ADO AFAP1 AGAP1 AGFG1 AGO2 AGO3 AGTR1 AIRE AIRIM AJAP1 AKAP8L AKIRIN1 AKR7A2 AKT3 ALDH1A3 ALDOA ALG1 ALKBH1 AMER1 ANAPC7 ANKFY1 ANKRD33B ANKRD36 ANKRD62 ANKS6 ANO8 ANXA11 ANXA5 AOPEP AP1G1 AP2B1 AP4B1 AP5S1 APBB2 APIP APOBEC3A APOH APOL6 ARC AREL1 ARGFX ARHGAP18 ARHGAP29 ARHGEF39 ARHGEF7 ARID5B ARK2N ARL6IP1 ARPC2 ARSJ ASCC1 ASH1L ASTN1 ASXL2 ATAD5 ATCAY ATM ATOX1 ATP5MC3 ATP5PB ATP6V0E1 ATP6V1B2 ATP6V1G1 ATP6V1G3 ATXN1 ATXN7L3 ATXN7L3B AURKA B3GALT5 BACE2 BACH2 BAG4 BAG6 BBC3 BCL2L11 BCL2L12 BCL2L14 BCL7B BCLAF3 BCOR BIRC5 BKGD BLOC1S6 BLTP1 BNC2 BORCS5 BRAF BRI3BP BRIP1 BTD BTG2 BTG3 BTN3A3 BTNL9 BZW1 C10orf105 C15orf40 C19orf47 C1QBP C1RL C1orf21 C1orf50 C20orf144 C2orf72 C8orf44-SGK3 C8orf58 C9orf40 CA8 CABP4 CACNA1B CACNB2 CACNG8 CACTIN CACUL1 CADM2 CADPS2 CALM2 CALM3 CAMK2N1 CANX CAPN15 CAPZA1 CAPZA2 CARHSP1 CASK CBX1 CBX2 CBX4 CCBE1 CCDC117 CCDC30 CCDC38 CCDC6 CCDC80 CCDC83 CCN6 CCNB1 CCND1 CCND2 CCNE1 CCNE2 CCNT1 CCR4 CD164 CD207 CD274 CD2AP CD46 CD55 CD96 CDC37L1 CDC42SE2 CDC50B CDC5L CDCA4 CDH4 CDK1 CDK17 CDK4 CDK6 CDKN1A CDKN2AIP CELF1 CEMIP2 CEP104 CEP89 CERCAM CFAP97D1 CHAC1 CHCHD5 CHD1 CHD2 CHD5 CHEK1 CHML CHMP2B CHST6 CHSY1 CHTF18 CHTF8 CKAP2L CLCN6 CLDN1 CLEC2D CLIC4 CMBL CMTM6 CMTR2 CNEP1R1 CNKSR3 CNNM2 CNOT6 CNOT6L COPS8 COQ7 CPEB2 CPLANE1 CRAMP1 CREB1 CREBL2 CREBRF CREBZF CRK CRPPA CRTAP CSDE1 CSKMT CSNK1E CSNK2A1 CSTF1 CTC1 CTDSPL CTPS1 CUL2 CUL3 CWC25 CXCL5 CXXC4 CYB561A3 CYB5D1 CYCS CYLD CYP20A1 CYP26B1 CYP2U1 CYP4F11 CYP4V2 CYTIP DBT DCAF17 DCLRE1C DCP2 DCTN5 DCUN1D2 DDHD1 DDTL DDX19B DDX3X DDX52 DDX55 DDX6 DECR1 DEGS1 DENND2C DGKG DHODH DHTKD1 DHX33 DIABLO DLC1 DLGAP3 DMRT2 DMTF1 DNAAF10 DNAJB5 DNAJB9 DNAJC10 DNAJC14 DNAJC28 DOK6 DSTYK DUSP10 DUSP7 DUSP8 DYNLL2 E2F8 EDA2R EEIG1 EEIG2 EFNB2 EID2B EIF1AX EIF2A EIF2B1 EIF2B2 EIF3D EIF4A1 ELF2 ELF3 ELF5 ELOVL5 ELP2 EMB EMC7 EMP1 EMP2 EMX1 ENAH ENPP4 ENSA ENTPD4 EOGT EPB41L1 EPG5 EPM2AIP1 ERGIC2 ERVMER34-1 ESCO2 ESR2 ESYT1 ETNK1 ETS1 ETS2 ETV6 EXOC2 EXOC8 EXT1 F2R F2RL1 F2RL2 FAM221B FAM229B FAM241A FAM76A FAM9B FANCA FBLIM1 FBXL18 FBXL2 FBXL3 FBXO44 FEM1A FEM1B FEM1C FEN1 FFAR1 FFAR4 FGF19 FGF2 FGFR1OP2 FICD FKBP1A FLVCR1 FNDC3A FOLR1 FOXA2 FOXK1 FOXL1 FOXN2 FPR2 FRK FUT1 FUT2 FUT9 FXN FYCO1 FYTTD1 FZD5 GABPA GABPB1 GALNT4 GALNT6 GAN GAPVD1 GATA6 GATAD1 GBP4 GDE1 GDF6 GDNF GEMIN2 GFPT1 GID8 GINM1 GLP2R GLRX2 GMEB1 GMNC GNA13 GNAT1 GNG5 GOLGA8A GOLGA8B GOLIM4 GP2 GPAM GPATCH11 GPBP1 GPI GPR141 GPR156 GPR157 GPR27 GPRIN3 GPSM2 GRB10 GRID1 GRK5 GRPEL2 GSG1 GSK3B GSPT1 GSR GTF2A1 GTF2B GTF2H5 GTPBP10 H2BC11 H2BC5 H3C2 H3C6 H4C3 H4C7 HACD4 HAPSTR1 HAS2 HAUS2 HAUS5 HAUS8 HCAR1 HCFC2 HDAC5 HERPUD2 HES1 HES2 HEY1 HFE HHIP HIF1A HIF1AN HIGD2A HILPDA HINFP HIVEP1 HLA-DRA HM13 HMGCS1 HMGN1 HNRNPA0 HNRNPA1 HNRNPA1L2 HNRNPA2B1 HNRNPDL HNRNPF HNRNPU HOOK3 HOXA11 HPS3 HRH4 HSDL1 HSPA13 HSPA14 HSPA1B HSPA4L HSPA8 HSPD1 HSPE1-MOB4 HTR7 HUWE1 HYCC2 ICA1L ICAM1 IDE IFFO2 IFIT3 IFITM3 IFNAR1 IFT38 IGDCC4 IGF1R IGFBP1 IGFBP5 IGSF3 IHH IKZF2 IL23R IL6R IMPDH2 IMPG1 ING3 INO80D INTS14 IQSEC1 IRF1 IRF2BPL IRF8 IRGQ ISG20L2 ITGA1 ITGAL ITPKB ITPRIPL1 ITPRIPL2 IVD JAG1 JAG2 KANK1 KCNB1 KCNC4 KCNK6 KCNMB1 KCNN1 KCNN3 KDM6A KHSRP KIAA0408 KIAA0930 KIF1C KIF23 KIF3B KIF5B KLF10 KLF13 KLF6 KLF7 KLHDC10 KLHDC3 KLHDC8A KLHL11 KLHL15 KLHL23 KLHL27 KLHL7 KLHL9 KLRC4 KMT2D KPNA3 KPNA5 KREMEN1 KXD1 L2HGDH LACTB LAIR1 LAMTOR1 LANCL1 LAPTM4A LARP1 LARS1 LATS2 LBR LCLAT1 LCOR LDHA LDLR LEFTY1 LEMD2 LEPROT LETMD1 LGALS8 LGSN LIAS LIMD1 LIN28B LIN7C LIPC LIPG LLPH LMNB1 LMNB2 LRIF1 LRIG2 LRP6 LRPAP1 LRRC20 LRRC27 LRRC58 LRRC63 LRRD1 LTBP4 LURAP1L LYSMD3 MACF1 MAML3 MAN2A1 MAN2A2 MANEAL MAOB MAP3K12 MAP3K7 MAP4K2 MAPK8IP3 MARVELD1 MAT2A MATCAP2 MAU2 MBLAC2 MBNL2 MBTPS2 MCAM MCFD2 MCTS1 MDM2 MEAF6 MED28 MELK MESD MET METTL16 MFAP5 MFSD11 MGAT4C MICALL1 MIDN MIER1 MKNK2 MLLT1 MLLT3 MMAB MMGT1 MNT MOB4 MOGS MOSMO MPEG1 MPRIP MRM3 MRPL51 MRPS10 MRPS27 MRPS30 MRTFB MSI2 MT-CO1 MTA3 MTCL3 MTDH MTHFD1 MTHFD2 MTMR3 MTRFR MUC4 MYADM MYBL1 MYBPC1 MYH2 MYLIP MYLK3 MYO1B MYO1C MYO5A MYOZ3 N4BP1 NABP1 NAPEPLD NAPG NASP NAXD NCBP2 NCOA3 NCR3LG1 NDRG1 NDST1 NDUFA2 NDUFV3 NEK8 NFIC NKAP NLN NLRP12 NME2 NMNAT2 NNT NOA1 NOB1 NODAL NOLC1 NOTCH1 NPFFR1 NPHP1 NPHP3 NPHS1 NPM1 NPTN NQO2 NR5A2 NR6A1 NRIP1 NSL1 NT5C2 NT5DC3 NTRK3 NUBPL NUDT3 NUFIP2 NUP155 NUP50 NUP62 NWD1 NXPE1 NXPE2 OCLN OCRL ODF2L OGT OLR1 ONECUT1 OPA3 OR2A4 ORAI2 ORC4 OSBP2 OSCAR OSTF1 OSTM1 OTOG OTUD1 OTUD4 OXR1 P2RX3 P2RX7 P2RY1 P3H2 PABPC1 PABPN1 PAG1 PAGR1 PAICS PAIP1 PALM2AKAP2 PAOX PARP2 PAX1 PAX2 PCBD2 PCMT1 PCYOX1 PDE12 PDE3A PDE5A PDE6A PDHX PDIK1L PDLIM3 PEDS1 PEDS1-UBE2V1 PER1 PGAM4 PGM2L1 PGPEP1 PGRMC2 PHACTR2 PHF12 PHF13 PHF6 PHKA1 PHLDA3 PI4K2B PIGG PIGO PIGP PIK3C2A PIK3CG PIK3R1 PIP4P2 PISD PKM PLAG1 PLAGL2 PLD5 PLEKHA1 PLEKHA2 PLEKHA3 PLEKHA6 PLEKHA8 PLEKHG2 PLSCR1 PMAIP1 PMEPA1 PNPLA6 PNRC2 POC1B-GALNT4 PODXL POFUT3 POFUT4 POGLUT3 POLE3 POLM POLQ POLR1B POLR1F POLR2F POLR3A POLR3F POM121 POT1 POU2F1 POU2F2 POU3F2 PPAN PPARGC1A PPIA PPIL1 PPM1A PPM1K PPP1R11 PPP1R15B PPP1R3B PPP1R9B PPP2R5C PPP2R5E PPTC7 PRDM4 PRDX3 PRDX5 PRKAR2A PRKCD PRKD3 PRMT1 PRR11 PRR13 PRR14L PRR3 PRRC2C PRSS21 PRSS8 PSAT1 PSMC1 PSMD3 PSME3 PSMG1 PTGES PTGFR PTOV1 PTPA PTPN14 PTPRD PTPRF PYGB PYGO1 QPCTL QRFPR QSOX1 RAB11FIP1 RAB11FIP4 RAB30 RAB3B RAB3IP RAB40C RABGAP1L RAC1 RACGAP1 RAD51 RALGAPB RANBP1 RANBP2 RAP2B RAPH1 RASD2 RASSF6 RBBP4 RBBP5 RBL1 RBM23 RBM27 RBM33 RBM48 RBM4B RBM7 RBMXL1 RBMY1A1 RBMY1B RBMY1D RBMY1E RBMY1F RBMY1J RC3H1 RECK REL RER1 REST RFK RFWD3 RGMB RGS17 RGS5 RIF1 RIMOC1 RMND5A RNF11 RNF149 RNF217 RNF41 ROR1 RORA RPL18A RPL23A RPL24 RPL37 RPL41 RPP14 RPP25 RPS10 RPS16 RPS6 RPS9 RPSA2 RRAD RREB1 RRP8 RS1 RSBN1 RSF1 RSL1D1 RTL10 RTN2 RTN4 RUNDC1 S100A7A S1PR3 SALL1 SAMD12 SAMD8 SAR1A SART3 SBNO1 SC5D SCAMP2 SCAMP4 SCARA3 SCD SCIN SCML2 SCML4 SCO1 SDF4 SDHAF1 SDK2 SEC24A SEC24D SEC61A1 SELE SELENON SENP3 SERAC1 SERPINH1 SESN3 SESTD1 SET SETD1B SETD5 SF3B3 SFT2D2 SFTPB SGK1 SGK3 SGPP2 SGTB SH2B3 SH3D19 SH3TC2 SHE SHROOM3 SIAH2 SIGLEC8 SIK3 SIX4 SKI SKIC3 SLC10A3 SLC15A2 SLC16A9 SLC1A2 SLC1A5 SLC23A1 SLC24A2 SLC25A11 SLC25A12 SLC25A15 SLC25A22 SLC25A25 SLC25A27 SLC25A34 SLC28A1 SLC2A14 SLC2A3 SLC35E2B SLC35E3 SLC35F5 SLC35F6 SLC38A1 SLC38A5 SLC39A14 SLC39A6 SLC43A3 SLC46A3 SLC4A1 SLC5A8 SLC66A1 SLC6A8 SLC7A11 SLC7A2 SLC8A1 SLCO4C1 SLIT1 SLIT3 SMAD7 SMARCC1 SMARCE1 SMC5 SMG1 SMIM14 SMTN SMU1 SMURF2 SNAI1 SNRPB2 SNRPD1 SNRPD3 SNTB2 SNX2 SNX5 SOCS5 SOCS7 SOD2 SORD SOX3 SOX4 SP1 SP4 SPAG11A SPARC SPDYE1 SPIRE2 SPRED1 SPTLC2 SQSTM1 SRCAP SREK1 SRP14 SRP72 SRPRA SRRM4 SRSF11 SRSF2 SSPN SSR2 SSTR2 ST8SIA3 STAC2 STARD13 STARD5 STARD7 STC2 STK11 STK25 STK4 STOML1 STON2 STOX2 STRBP STX7 SUB1 SUFU SUGT1 SULT1B1 SVIP SVOP SWSAP1 SYDE2 SYNCRIP SYP SZRD1 TACR3 TAF1D TAGLN2 TALDO1 TAOK1 TAPBP TBX18 TCAF1 TCEANC TCERG1 TCIM TENT4B TENT5B TENT5C TERF2 TESMIN TFAP2A TFDP1 TGFBR2 TGIF1 THBS1 TIMELESS TIMM10 TIMM17B TIMM29 TIMM50 TIMM8A TIMM8B TIRAP TLK1 TLL1 TLR6 TM4SF5 TM9SF3 TMCO1 TMEM100 TMEM132B TMEM154 TMEM184A TMEM184B TMEM245 TMEM47 TMEM50A TMEM59 TMOD2 TMOD3 TMX2 TNFRSF10B TNFRSF11A TNFSF9 TNKS2 TNPO1 TNPO2 TNRC6A TNRC6B TNRC6C TNS1 TOMM20 TOMM40 TOR1B TOX4 TPD52 TPM3 TPM4 TPPP TPR TRAF6 TRAK1 TRAM1 TRAPPC1 TRAPPC2 TRAT1 TRIAP1 TRIM2 TRIM25 TRIM35 TRIM4 TRIM65 TRIM68 TRIM71 TRIM72 TRIP10 TRIP11 TRIP13 TRMT10C TRMT112 TRMT9B TRPC3 TRPM6 TSC22D2 TSPYL1 TSR1 TTC31 TTC4 TTLL12 TTPAL TTYH3 TUSC2 TXLNA TXLNG TXNL1 UBA5 UBE2V1 UBE2Z UBN2 UBQLN1 UBQLN4 UBR3 UBR4 UCK2 UEVLD UGCG UGT2B4 UGT8 UHMK1 UQCRB USP1 USP22 USP25 USP48 USP5 USP53 USP6NL UTP14C VAMP4 VEGFA VGLL2 VMA22 VMAC VOPP1 VPS26B VPS4A WARS2 WASF2 WASL WDR12 WDR31 WDR33 WDR5B WDR91 WEE1 WIPI2 WNK3 WNT2B WNT7B WSCD2 XIAP XKR7 XPO6 XPOT XRCC3 XRN1 YEATS2 YIPF4 YPEL1 YTHDC1 YTHDF1 YWHAB YWHAQ YWHAZ ZBED3 ZBTB10 ZBTB18 ZBTB20 ZBTB34 ZBTB35 ZBTB43 ZBTB44 ZBTB7A ZBTB8B ZC2HC1C ZC3H4 ZCCHC14 ZCCHC3 ZCCHC8 ZER1 ZFAND1 ZFHX4 ZFP14 ZFP30 ZFP91 ZHX3 ZIC5 ZMAT3 ZNF101 ZNF106 ZNF117 ZNF12 ZNF207 ZNF217 ZNF24 ZNF256 ZNF264 ZNF267 ZNF274 ZNF275 ZNF277 ZNF317 ZNF318 ZNF319 ZNF34 ZNF367 ZNF37A ZNF426 ZNF43 ZNF430 ZNF431 ZNF439 ZNF449 ZNF460 ZNF485 ZNF502 ZNF507 ZNF512B ZNF516 ZNF517 ZNF519 ZNF543 ZNF551 ZNF554 ZNF556 ZNF566 ZNF573 ZNF576 ZNF581 ZNF584 ZNF608 ZNF609 ZNF620 ZNF622 ZNF639 ZNF646 ZNF669 ZNF689 ZNF691 ZNF699 ZNF704 ZNF707 ZNF708 ZNF724 ZNF736 ZNF747 ZNF786 ZNF791 ZNF84 ZNF850 ZNF865 ZNF878 ZNF99 ZNHIT6 ZNRF2 ZNRF3 ZRANB1 ZSCAN16 ZSCAN2 ZXDA
